Gene lists read by software from the paper's tables and supplementary files (Rummagene). Names were converted to human gene symbols, whatever the organism studied; row order is not kept.

Genes (9): PBX1 MARCHF5 ACSL4 SOD2 GPX1 GPX4 SLC25A20 CAT SLC25A46
Column: ADVS-9999-e23969-s002.docx-3-Antibody; ADVS-13-e23969-s002.docx-3-Antibody

Paper: PMC13383691
